Paper: PMC12270390
Source: Rummagene, which extracts columns of genes from supplementary tables. Genes are given as human symbols even where the study used another organism, and not in the table's order.

Column: ijmm-56-03-05579.nxml-Table_IV-Target
Genes (19): BTG2 CCL2 CDK2 CDK6 CREB1 DVL3 IGFBP4 KLF4 LAMA2 LGR5 MSH2 PDE5A PIK3CA RAP1GAP RIGI SCIN SMYD2 SOX4 TIMELESS
